Paper: PMC7704404
Source: Rummagene, which extracts columns of genes from supplementary tables. Genes are given as human symbols even where the study used another organism, and not in the table's order.

Column: main.nxml--Gene; main.nxml--Ensembl
Caption: these genes belong to the histone family (HIST2H3C, HIST1H4A, HIST1H2AI, HIST1H1B, HISTH2BL, and H1F0, **Table 2**)  List of signature genes strongly associated with ECMOENSG00000168209ENSG00000184357ENSG00000185130ENSG00000189060ENSG00000196747ENSG00000203811ENSG00000278637
Genes (7): DDIT4, H1-0, H1-5, H2AC13, H2BC13, H3C14, H4C1

Column: mmc2.xlsx-Table_S2-Unnamed_1; mmc2.xlsx-Table_S2-Unnamed_2
Genes (24): ALB, APCS, APOC1, APOH, AREG, DDIT4, DUSP2, FGB, FGG, GC, H1-0, H1-5, H2AC13, H2BC13, H3C14, H4C1, KBTBD6, MRC1, PRG2, PRG3, RGS1, SAA1, SACK1D, WEE1
